Paper: PMC9608867
Gene lists read by software from the paper's tables and supplementary files (Rummagene). Names were converted to human gene symbols, whatever the organism studied; row order is not kept.

Column: Table_1.docx-1-Targets
Caption: impact of miRNAs on the expression of inflammatory cytokines, as presented in brief in **Supplementary Table S1**  Click here for additional data file
Genes (7): DRAM2, FOXO1, FOXO3, LNX1, MAPK9, MCL1, SOCS1

Column: fimmu-13-987018.nxml--Targets
Caption: enhancement of the immune response, has been explored as follows ( Figure 2 ; **Table 1**)  MicroRNA-regulated signaling pathways in tuberculosisMyD88MyD88, TLR6, TRAF6IRAK1, TRAF6TICAM1IRAK1TLR4TLR4, STAT3STAT3TRAF6Bag2A20p65ROCK1SOCS3SOCS6
Genes (9): IRAK1, ROCK1, SOCS3, SOCS6, STAT3, TICAM1, TLR4, TNFAIP3, TRAF6
